Paper: PMC7914649
Source: Rummagene, which extracts columns of genes from supplementary tables. Genes are given as human symbols even where the study used another organism, and not in the table's order.

Column: biomedicines-09-00159.nxml--Biomarker
Caption: make reliable prognosis [180]. Data on HCC conventional and promising biomarkers are summarized in **Table 1**  Conventional and Promising Circulating Proteomic Biomarkers of HCCAFP and AFL-L3DCPOPNGPC3MDKDKK1SCCA and SCCA-IgM
Genes (5): ACE, DKK1, GPC3, MDK, SPP1
